Paper: PMC6235088
Gene lists read by software from the paper's tables and supplementary files (Rummagene). Names were converted to human gene symbols, whatever the organism studied; row order is not kept.

Column: bmb-51-486.nxml--CCN_proteins
Caption: CCN5, and CCN6 are associated with inhibiting tumor progression and play tumor suppressor roles (**Table 1**)  Role of CCN proteins in cancerCCN1CCN2CCN3CCN4CCN5CCN6
Genes (6): CCN2 CCN4 CCN3 CCN5 CCN1 CCN6
